Paper: PMC4472429
Source: Rummagene, which extracts columns of genes from supplementary tables. Genes are given as human symbols even where the study used another organism, and not in the table's order.

Column: v1.xml-Table_1-Gene
Genes (7): CFB, C5, CFH, CCR3, CX3CR1, C2, C3
